Paper: PMC12245684
Source: Rummagene, which extracts columns of genes from supplementary tables. Genes are given as human symbols even where the study used another organism, and not in the table's order.

Column: fimmu-16-1608140.nxml-Table_2-Gene_symbol
Genes (17): EMCN, MUC4, MUC19, MUC16, MUC20, MUC1, MUC15, MUC12, MUC21, MUC7, MUC13, MUC8, MUC2, MUC17, MUC6, MUC22, MCAM
